Paper: PMC9726712
Source: Rummagene, which extracts columns of genes from supplementary tables. Genes are given as human symbols even where the study used another organism, and not in the table's order.

Column: fcell-10-1029873.nxml--Gene
Caption: model has brought great progress to human research on brain development and disease mechanisms (**Table 1**)  Application of brain organoids: diseases modelling and drug screeningFOXG1DISC1CHD8RAB39BAPP, PS1—APOE4FMR1CDK5RAP215q11.2 copy number microdeletion
Genes (6): CDK5RAP2 CHD8 DISC1 FMR1 FOXG1 RAB39B
